Gene lists read by software from the paper's tables and supplementary files (Rummagene). Names were converted to human gene symbols, whatever the organism studied; row order is not kept.

Genes (819): ZNF526 PAPSS2 NPEPL1 MCMBP SCNN1A CALCOCO1 PBK PHEX UBE2H UGT2B17 MXD1 STRA6 POLE2 YPEL2 CDCA2 CDA APOD YPEL5 CYSRT1 CDC45 DAB2 PLSCR4 ORC1 GOLT1A ALOX5AP SULT1A2 BARD1 UNG CDC20 TTLL6 RPTOR LMNB1 DEPDC1 DHRS9 NAT1 TAPBPL SUGCT KIFC1 USP1 TP63 AQP11 SPP1 TJP3 GASK1B PARM1 UBE2L6 CLTB PARP9 ZNF787 RNF144B CGB5 USH1C CP DYSF TBC1D2 SMC4 ADD3 SESN2 KLRC2 NPL UBE2E1 ELF3 IGDCC4 AKR1C2 PRRC2A PDGFC WDHD1 HAUS8 HSPB8 NEFL ALOX5 ECM1 RBM44 SLC27A2 CD163L1 SLFN5 MFGE8 ANK1 GCOM1 NR1H4 HNRNPA1 AGR2 ANXA4 ADHFE1 PIK3IP1 E2F8 TTYH3 XRCC3 IRF2BP1 DCDC1 SPINK1 GRN PADI3 NSD2 LY96 CCNG1 GTSE1 ELAPOR1 C1QL4 MICAL1 CPA4 SERPINF1 CBLN2 HEATR3 NMNAT2 ZMAT3 AADAC PKMYT1 IDUA FBLN1 COL13A1 ZNF761 GAL DCLK1 GNB4 MAP1B DCAF15 KCNH3 NIPAL3 TLR3 KCNJ16 ANXA8 SIRT5 PPP1R14C HES2 HAPLN3 NUP188 LBH SPC24 ANKRA2 PHF19 SYK SYT1 RFC5 CSF2RA GABARAPL1 MATN3 CSE1L FAM222A KIF20A HLA-DMB IGFBP1 CLCNKA SPAG5 MR1 PSAP ADGRV1 MELTF TSPAN10 SPHK1 MICALL1 SSR3 HNMT ATAD3A TCF19 SAMD5 NUP43 VAMP8 HMGA1 BORA RRAD PSG9 NINJ1 INF2 TNFRSF25 RHBDL3 FOXD1 TRANK1 RPS6KA4 CENPN IFI16 VSTM2L NPTX1 INSYN1 SACK1H KITLG H2AX SAT1 VTN MXD4 RFLNB HMGN2 YPEL3 KIAA0513 CYP3A5 PIP FGA EHF ATP6V0A4 LYAR HMGB1 HIPK2 TMPRSS7 TIMP2 ARHGAP11A MAGOH PELI2 IL1B DRAM1 NSG1 FBXL2 ACYP1 KIF15 PHLDA3 TRIM31 LPXN GLRX ADSS1 PDZK1IP1 MGARP SUV39H1 FGG NADSYN1 CCNG2 PNPLA7 TCEA3 TNFSF9 MARCHF2 BUB1 EDA2R FCF1 PACS1 RASGRP3 IL7R EVI2B MTUS1 ITGAX FAS PLA1A TIPE3 TIMP4 ADAT3 SLC2A12 SH3PXD2A KCNK6 CCDC138 AURKB CD70 CDCA3 AKR1C4 VPS13C CREBRF DEFB1 MOXD1 ALYREF TSPAN7 CFB PYCARD KLHDC9 RRM2B TRIM22 NSF CYP4F3 CENPO MYO7A TENT5C PLK4 CES1 MDM2 MCM4 SLC29A3 PAGR1 C1orf116 XDH LOXL4 MILR1 GDPD5 RNF103 SLC29A1 SLPI FHL2 RETSAT GBE1 C5 LIMA1 KLC2 ARHGEF39 NRBP2 CLIP3 GSN SPATA18 PXDN RETREG1 TMEM140 KCNJ2 FEZ1 SLC67A1 CASP1 LGALS13 PHGDH FBXW7 ATL1 VGF ZFYVE1 EPB41L4A MSH2 OIP5 KLRC3 GPR137B KIF18A ITGA11 PPM1D DNAJB9 APOL2 CFH PEX14 ISG15 CEACAM1 MYO6 HMGCL MAP1LC3A UHRF1 SLC39A3 UGT2B7 BEX2 PYCR3 CENPL TMEM8B ATP6V1E2 PBLD BAAT ACTA2 LAMB3 GPATCH4 VANGL2 WIPI1 CFI TRAK1 RPS15 CORO2B KLF2 BLM SFRP4 NTRK3 ZWILCH SULT1A4 IFI44 SERPINE2 PLAAT4 UBTF FIBCD1 IFI6 TMEM145 TRIOBP OPTN BCAS1 CHEK1 RNASEL FBXO32 TM7SF2 CCNB2 SLC14A1 REPS2 CLTRN RP2 BEX4 RBP1 TMC7 CYP4F11 C19orf47 FBXO5 LPAR5 ACSL5 IGFLR1 CRYAB PHYH TLR4 BIRC5 SESTD1 DIO2 ITM2B ASCC3 MCM6 MYLK CYFIP2 IFIT3 GBP2 HLA-B CD68 TEDC1 BLOC1S2 RBM14 SERPINB7 APLP1 SYBU SERPINA6 CGB1 CDCA8 COXFA4L3 TP53I3 NCAPG RARRES1 ACP2 GINS2 MST1 GALNT5 CALB2 VTCN1 KCNG1 SSRP1 CHAC2 FETUB ARID5B KLHL24 CTNNAL1 DCDC2 NUPR1 FJX1 ADGRF4 PPM1A MCM10 TTR HSPA4L WSB1 ERCC6L PIF1 NEK2 IFIT1 DEPDC7 STING1 KRT15 PLIN2 IGFBP7 SPTSSA CENPA NUF2 MCOLN3 RPUSD1 CLIP4 SERPINE1 RPS29 ASS1 SPRY1 GCC2 GSTM2 EXOSC8 CHTF18 ARHGDIB CBX2 CTSS CORO2A MARCHF3 SCD5 APOBEC3H BRCA1 STAT2 SULT1C2 RERG KRT34 IL17RB TPP1 MSMO1 RFTN1 ADAM10 ABCA12 FCGRT GADD45A BOP1 LHB MGAM MCM7 ABCA1 PSG4 TNFRSF10B MCM5 RALGDS ITIH2 ATF3 COL4A3 KNL1 PSG5 PTGS2 TSC22D3 SOS2 PAQR6 PYCR1 PLEKHF1 MIX23 EFCAB11 SNAP91 CDH17 GREB1 TCP11L1 DLGAP5 MINDY1 C4BPA NDRG4 DDIT4L UBE2C ASPM SKA3 EBI3 HMGB2 CCN5 CEP128 NTPCR CSDC2 CENPE SGO1 HGD SAPCD2 NDC80 TRIM5 KIF23 MSLN DSG2 SAMD1 ACSS2 HSF1 MUC13 PSMC3IP TENT5A IFT81 MX1 PAPPA FUCA1 SEMA3B GBP1 MKI67 PPME1 CD82 KLF9 PANK1 COL17A1 U2AF2 DHRS1 GATC DNM3 CDCA7L C1S TFAP4 SAMD9L ALDH3A1 TUBA3D FLRT2 BMP1 CD46 C3 LUM GDF15 ATAD2 SYTL2 TTLL12 ANXA10 HEG1 MDK TMEM178A TSPAN1 HASPIN GLS SMPDL3B TROAP SMOC1 PLCL2 FKBP5 ATOSB DST SVEP1 MATN2 PAQR5 RHOQ SLC46A3 ABCG1 PRODH CMBL STAT4 TICRR PFN4 MCM2 CCDC124 BCCIP PIGF COL4A5 IGFL3 RTN4 LRMDA SYT17 NEIL3 SLC40A1 KLHL17 JAK1 SH3BGRL2 TIPIN MAL2 SLC52A1 MYPN FOSL1 DKK3 PYROXD2 APOE TSPAN8 RRP7A SKP2 HELLS RAB29 LCN2 TAF5 APOOL LGSN F2RL2 PLAU WNT7B NKAIN4 CEL CHPF PSG3 KRT4 IFIT2 PSG7 DEPDC1B HLA-DMA ING3 DDB2 RDH10 STOM ACOX2 F5 STEAP2 NEU1 CTSH FGL1 EZH2 INTS13 SYNGR3 RPRML CCDC90B RFC3 SLC19A1 POLR3G RPL36A UGP2 FLNC TAGLN RCE1 INSIG1 SPATA7 TNFAIP8 BTG2 NIPAL4 CORO6 PRR7 SDCBP SRGAP3 RHOD CHST3 TP53INP1 LAMA3 BAIAP2 PTPRU PAQR4 PDZK1 DNAI3 ACKR3 DSC3 PLEKHH2 SLC7A7 GPNMB LMNB2 PEG10 POLA1 SKA1 CDH1 MSI2 SESN1 DGKA ANKRD29 HPS3 RECQL4 TMEM150A ANXA9 CBLN3 CHAF1A EXO1 TBC1D2B CD79A CCL26 TRIML2 SCIN EREG FBXO22 C1R PBXIP1 SGO2 SRPX CCNF ORAI3 CASK DHFR JRK IDH1 ASTN2 PLAT AOX1 PRIM1 IL11 SEPTIN4 GRIN3B HBP1 ATOSA UST PLPP1 ABHD8 HSD17B14 HIRIP3 RAC3 TRIM7 DHDH SHBG ETV4 FGFRL1 SCG5 MNS1 RAB37 CLN8 PI4K2A FANCB RMI1 STC1 ABCA8 SMC3 BRI3 C3orf52 TMEM26 SUSD6 SH3BGRL CIDEC MRPL11 RNASE4 MMP9 LACTB2 RINL TTK ADORA2B HHAT SNCA UCN2 SYNC BRI3BP PROS1 XPC MMP7 SPC25 DSP MND1 TCN1 SBNO2 CLIP1 SPATA17 KNSTRN ARHGDIA FCGBP SFPQ GALNT12 DTL PLLP GRIN2C PFKFB2 CYGB HIF1A TGM2 TFG ASNS AHNAK2 ATAD5 HSD17B6 MYO19 HOGA1 KIF11 TM4SF20 LSM6 SNAI2 MTURN CRISPLD2 PTPRR RCAN1 CDKN1A ERCC1 PGM5 CEACAM6 KIF2C ATP6V1H TMPO WDR76 CXCR4 LRATD2 CKB GPR37 DUSP5 ARMCX3 RASSF6 PARPBP MAP4K3 RGL1 SULF2 THSD1 TMEM106B PFKFB4 ANPEP DAAM1 SORBS2 INCENP LXN ALS2CL MYL5 E2F2 PRR22 SEZ6L2 RPL36 ARHGEF3 ZSCAN18 PLA2G10 PKD1L2 H1-0 CCNA2 HTR2B DPYSL4 IFFO1 ANXA13 TIGAR
Column: pone.0160248.s002.xlsx-Sheet1-A549_Differentiated_Genes
Caption: resulted in 899 significantly differentiated genes in A549 and 541 genes in H157 cells (**S2**)  List of statistically significant differentiated genes in A549 cells.(XLSX)  Click here for additional data file

Genes (469): IDUA HNRNPH1 ENO2 TPRA1 PAX8 HNRNPL FPR1 CCND2 ZNF573 GAGE4 SLC9A1 PDGFC PHYH TM4SF19 LMO4 CDC42EP2 LHX3 E2F5 TOP1 STAT1 ZFP90 TRIB3 CBS MATR3 KHDRBS3 CCL2 CD24 ADARB2 CPNE7 RAB3IL1 MAGEB6 TIGD7 PLAG1 PLA2G4C TMEM255B VAV3 SLC2A1 TIPARP SLC3A2 MAGEA1 CCDC138 RUSC2 DRD4 HNRNPA3 APP MAGEC2 GCKR CAMK2N1 BCCIP CYP1A1 PLA2G2D PHGDH JUN CXCL2 ITGB1 ALG8 PDE3B SGO2 GALNT16 KBTBD11 TNFRSF14 SCNN1D ANXA10 NFE2L3 RASD2 PNPLA7 ABCG1 NIPAL3 VLDLR NLRP5 MFSD11 MSX1 ACAT2 LCP1 RIMKLA CCNG1 PAGE1 SDR42E1 CENPE SLC1A4 DCLK2 DIXDC1 RPS7 RBM41 GPR161 CLDN1 BMP2 PCDHB2 MTSS1 ATP6V0A1 SPP1 PLS1 STXBP6 PPP4R4 CALB2 SCD KCNG1 EFEMP1 ZNF239 SERINC2 MCM7 CTDSP1 TRNT1 VCX3B GCH1 VCX PLK4 KLF2 TPK1 CTNNAL1 OGFRL1 SCARA3 CGB5 INSIG1 ANKRD33 CLIP2 OAS3 DEFB103B GPR137B UGGT1 TMEM158 PLEKHM2 FLYWCH1 TRIM14 SLC25A51 WNT5A ARHGAP22 TXNL4B LY6E KCTD14 ZNF430 RBM24 IFIT1 AIF1L PARP9 DDX60 ADM2 SMC4 ENPP4 PPP2R1B OIP5 PTPRK MYOM1 CTSH P2RY11 VSTM1 CREG1 IFT88 MIGA1 CIRBP ARMCX1 ZMYND11 IFIH1 IL13RA2 CCBE1 GPT2 MGLL FKBP10 ANKRD29 CDC25C NPC2 MAOA F2RL1 MATN3 LAT TBL1X ZNF816 SEPTIN6 PPM1G KBTBD8 TEX15 ZNF613 LRRC38 SOCS1 STC2 ADGRG6 DDIT4L ARHGEF2 SPANXN1 CLEC16A CORO2A VCX3A RBMY1E SCG5 RPL34 XAGE2 ENPP2 TSC22D3 PTHLH SMARCA1 TBC1D20 VEGFA AP2B1 FDFT1 AURKA P4HTM DEPDC1 XAGE1B IL36B HSPB8 IDI1 SNAI2 VGLL4 OLFML2A LRP3 ZFYVE26 ZC3HAV1 SLC44A4 NLRP8 RENBP CSRNP1 TNS3 NDC1 PDPN CCL20 ADAMTS6 KCNB1 BIRC3 GGTLC2 LILRB3 TMEM127 CSNK1G2 FUCA1 SPINK1 MSMO1 CBX5 KLRC2 PTGES PHLDB2 IDE TENT5C OSBPL6 KYNU FEZ1 GLIPR2 PIF1 COL7A1 DHCR24 CLCN7 BCL3 TPRG1L LMO2 CTSB COL13A1 HMGCR CTCFL SH2D3A CRYL1 RPL36A RRAGC KRT18 FAM43A ZDHHC18 MATK HES7 PPP1R13B RARRES1 MFGE8 SRPX DIO2 LYG2 NRROS HOMER2 SDSL IL36RN ATP9A ZNF585A GSPT2 MEF2D TUBAL3 TRIM5 CDKN2B SHISAL1 GAGE5 COX19 MARCKSL1 CTNS RPS15 PTPRM C3 ZC3H12A ZNF682 DNAJB2 RGS4 OSGIN1 ADGRG1 OSBP2 TAF15 CCNYL1 PTGFRN TCEAL8 MLPH POLR3G SMC2 PRSS3 LDLR GPR68 VCY F2RL2 MYOM2 PIGQ CARMIL1 DPP7 PMEPA1 MFAP5 SLC6A9 ALDH1A1 DYSF IL1RN WDR45 SLC39A8 GSTM3 KRT34 ATP6V0E2 NAV2 CCNY TESK1 NRCAM SHROOM3 LY96 NTSR1 ZDHHC1 WIPI2 PGF CLDN15 PDCD1LG2 TOLLIP SEPTIN5 COMMD7 GAGE6 ZNF32 EEIG1 DTNA BUB1 GSDME SLC39A10 RND3 MMP3 DXO RGL1 UAP1L1 PSAT1 ZNF20 HS1BP3 GAGE12I MAP3K8 VIPR1 NR2E3 SNAP25 ITM2A MSLN HERC5 SERPINE2 RAB11FIP5 CBX7 PDE4D ZBTB47 ZNF652 TCN1 RHOB ZNF274 TPD52L1 ETS2 NPEPPS UCP2 DIAPH3 GCNT3 MAN1B1 ASNS CEBPD PAFAH1B2 ULK1 KLHL35 DHCR7 OLR1 ZNF544 GAD1 SOX18 PPP2R2C FYN VAC14 MYH10 ITPRIP TGM2 SLC66A1 APOC1 DLC1 CADM1 LHFPL4 HRK PPP1R15A KLHL21 COL18A1 POLE2 TAF1B HMGCS1 GAL SESN2 COX7B2 TNFRSF10D GAGE12G BAIAP2L1 SH2D5 KLRC3 NEK2 CMKLR2 SACK1D ZFPM1 RPS24 PAG1 CSF3 SHC1 CIP2A OSBPL5 CEBPA DDX17 RIGI TOM1 DDIT4 MAD1L1 APCDD1L KIF18A USP49 SYTL2 F2R PLAC8 RRBP1 RDH13 CLIP3 GREM1 ITGB2 UBASH3B TMEM156 CAV2 ITPKA AIRE CDKN3 IMPA2 REG3G ID1 TM6SF1 GSTA4 IDS RBM7 CCL5 ARHGAP19 VCX2 MACROD1 SQLE ADD3 GKN1 MTHFD2 INPP4B SOX9 COG5 SPRYD3 ZNF264 MAMLD1 SQSTM1 IFI27 FKBP3 ABHD4 PLEKHF1 PRICKLE1 RRAGD NPTX1 GRAMD4 TBX3 CDK20
Column: pone.0160248.s003.xlsx-Sheet1-H157_Differentiated_Genes
Caption: 899 significantly differentiated genes in A549 and 541 genes in H157 cells (S2 and **S3**)  List of statistically significant differentiated genes in H157 cells.(XLSX)  Click here for additional data file

Genes (8): GADD45A BRCA1 RRM2B CASP1 XRCC3 CDKN1A GAPDH FAS
Column: pone.0160248.s001.xlsx-Sheet1-target_gene
Caption: was designed to span an exon-exon junction. The list of primers is provided in **S1 Table**  List of primers used in RT-PCR.(XLSX)  Click here for additional data file

Genes (32): DGKA TP53I3 XPC H1-0 FJX1 DUSP5 CCNG1 ANKRA2 ORAI3 CENPA ATF3 TNFRSF10B TNFSF9 PAQR4 DST DDB2 FAS PPM1D ADORA2B RBM14 ACTA2 MKI67 SESN1 CYP4F3 CDC20 CCNB2 CDKN1A BTG2 CCNF TIGAR GADD45A KIF20A
Column: pone.0160248.s006.xlsx-Sheet1-Common_genes_affected_by_cisplatin_and_MNU_treatment
Caption: treatment, 97 genes were found as significantly differentiated, while 32 of them, depicted in **S6 Table**  Common gene expression alterations induced by both cisplatin and MNU.(XLSX)  Click here for additional data file

Paper: PMC4965087
